Paper: PMC6720278
Source: Rummagene, which extracts columns of genes from supplementary tables. Genes are given as human symbols even where the study used another organism, and not in the table's order.

Column: animals-09-00527.nxml--Gene
Caption: genes were identified in liver and spleen tissue in Holstein and Yunnan humped cattle (**Table 5**)  The DEGs related to immunity and diseases in liver and spleen tissue of Holstein and Yunnan humped cattleLiverTLR7C1QBCD46CD55C2MASP2F2SERPING1SERPINE1C4BPAC4BPBSpleenNLRX1ANKRD17NOD2TLR2TLR6TIRAP
Genes (12): GAPDH ORM1 DEFB4A PRSS2 PENK RDH5 TIMELESS ST6GAL1 SCN2A PON3 C4BPB MASP2
